Paper: PMC5894245
Source: Rummagene, which extracts columns of genes from supplementary tables. Genes are given as human symbols even where the study used another organism, and not in the table's order.

Column: 12964_2018_226_MOESM1_ESM.xlsx-Tabelle1-Unnamed_1
Caption: To validate the microarray data, Claudin-**1**  Differentially-regulated genes in TNF-α-treated M13SV1-Cre and MDA-MB-435-pFDR1 cells under normoxic and hypoxic conditions. Genes that were up-regulated and down-regulated by at least 2-fold in TNF-α-treated cells compared with untreated cells (not detected flags and compromised spots were not removed). Genes shown in Fig. 1 are marked in yellow. (XLSX 29 kb)
Genes (167): CCN5, C1QB, IL11, GLIPR1L2, DMBT1, SLC4A8, ICAM2, LTB, NTF3, KCNJ13, LAMP3, TM4SF1, IL18R1, S100A3, CFAP74, HPCA, PTX3, TNF, IL24, CYB5R2, LDB3, BIRC3, LY6D, SLC25A27, NT5E, TUBB8, RFLNA, LAMB3, SPRR2A, PIAS4, CHAC1, CFI, PLAUR, ANP32A, HSF2BP, POLR2F, PRODH, CRYAB, SAA1, BCL2A1, ST8SIA4, MPP4, IER3, MACROD2, MARCHF4, NFKBIA, FXYD3, ECM2, CCL5, ROBO4, FAM3C, MICB, TNFAIP3, CCDC183, FBN3, NEDD9, MYO15B, ABCC6, LRG1, IFIH1, IL7R, TRAF1, ADAMTS9, CXCL11, GARNL3, C3, ANTXR2, IL4I1, CXCL10, CFB, NUAK2, XDH, PLXDC2, ITGAD, TNS1, TAFA3, C1S, C6orf58, DBP, KMO, RELB, MMP9, CXCL2, KLHDC4, TET1, SLC15A3, CCDC121, CD70, GCH1, BCAM, FXYD4, ATP8A2, RIPOR2, NFAM1, IL1B, CCL2, KRTAP2-3, IRAK2, CXCL3, HOXA6, ICAM4, SOD2, CASKIN1, NAV3, DNAH17, VSTM1, ZP4, COL27A1, NEURL3, IL16, NAMPT, LBH, USP50, HOGA1, NCOA7, NFE2L3, TGM2, TNXB, LAMC2, IL32, P2RX7, IRF7, FGF1, TYR, ARHGAP9, VEGFC, CD274, ICAM1, SPOCD1, CCDC144A, PBX1, FOS, RRAD, SLC22A23, CXCL1, MUC4, KCNJ15, UBD, LRIG1, TRAF3, ADAM19, KLHDC7B, CLDN1, SPDYE2, HMGA2, EPO, TMEM132A, FGF9, ZNF233, TMT1A, TNFSF14, CSF2, DLX2, SAA4, HDAC9, HPN, NCKAP5, SAA2, C2, NFKBIE, SERPINA1, ZMAT3, IL27RA, VNN1, SEMA5A, CXCL8, GLI2

Column: 12964_2018_Article_226.nxml--Name
Caption: We recently demonstrated that the fusion of human M1**3**  Down-regulated genes (FC ≤ −2) in TNF-α treated cells under normoxic and hypoxic conditionsGeneSymbolABCC6CASKIN1CECR5-AS1CRYABDBPFOSFXYD3HOXA6LBHLOC100130093METTL7AMYO15BTET1WISP2
Genes (10): MMP9, VEGFC, ICAM1, CLDN1, TNFAIP3, CCL2, ADAMTS9, IL7R, GAPDH, IL4I1

Column: 12964_2018_Article_226.nxml--Unnamed_1
Genes (12): MYO15B, FXYD3, HOXA6, CASKIN1, TMT1A, ABCC6, CRYAB, FOS, DBP, TET1, LBH, CCN5
